Paper: PMC11862824
Source: Rummagene, which extracts columns of genes from supplementary tables. Genes are given as human symbols even where the study used another organism, and not in the table's order.

Column: CNS-31-e70294.nxml-TABLE_1-Target
Genes (25): MATN3, SERPINA3, DNAJB4, HDHD2, GGH, SORD, GPNMB, TGFBI, ALKBH3, GLO1, FCGR2A, EHBP1, TPST1, PLA2G12B, HAVCR2, GM2A, NUDT2, SH3BGRL3, PDCD1LG2, IDO1, EVA1C, NANS, RSPO3, MICB, ARSA

Column: CNS-31-e70294-s002.xlsx-S2-Supplementary_Table_S2_F-Value_Statistics_of_SNPs_in_SMR_Analysis
Genes (326): ADH7, CKMT1A, GSTO1, GAS6, FGL1, DKK1, PDCD1LG2, BCAT2, LPO, GM2A, ADK, LCN1, MFGE8, GFUS, CBR3, F7, F10, ANTXR2, LRPAP1, JAG1, ESM1, TPSAB1, FRZB, CNTN2, COL6A1, CST7, CD38, PDCD6, KREMEN1, MAPRE2, ADH1A, VAV1, ALDH6A1, MICA, FAM3D, DLK1, TNFRSF17, SCUBE3, IDUA, PAM, RALB, FAM177A1, TLL1, CLEC3B, FGFR3, TAPBP, APOC3, CR2, NANS, CTSB, ARHGAP45, KIR2DL3, PTEN, C1RL, PYY, PSAP, ADAMTS13, CHL1, CD46, TGFBI, MMP16, PFKM, WARS1, RET, EVA1C, AGRP, APOE, BPIFB1, CD109, RFESD, TNFSF14, SERPING1, CTSD, TNFAIP8, GPN1, ALKBH3, HP, HAVCR2, GCKR, PEX14, HGFAC, IRAK4, CST4, DNAJB4, EPB41, LDHA, B3GNT2, CAT, CCDC126, PRSS8, IGFALS, MGAT2, FGFR1, IL5RA, RGMA, SEMA3C, COL10A1, PNLIPRP1, C6, CRP, SDSL, CHST12, UXS1, GFRAL, PDE5A, SH3BGRL3, TREM2, CDON, ASF1A, GLCE, BCHE, TFF1, PLA2G12B, CHGA, PTPN9, SNCA, PI3, KLK10, HRG, BST1, EPHA5, ATF6B, TESC, EDIL3, HEBP1, ANXA4, GGH, BMP1, TPST1, POFUT3, EGFR, PCBD2, SERPINA1, MAN2B2, REN, MAP2K1, PTGR1, CD68, FETUB, MVD, PGLS, TRDMT1, C1QC, SERPINA10, TIMD4, SMOC1, MPO, CRELD1, C1orf198, MAP1LC3A, CD7, RBP1, CMBL, IDO1, HDHD2, EDAR, ADGRG1, NHEJ1, PIGR, FCGR2B, FTCD, PROK2, NPTX2, APOM, SELENOW, PRCP, BTD, QPCTL, POMGNT2, SH3BP2, SLIT2, NFASC, SHBG, TFRC, ACYP2, PAICS, LIPN, PARP1, CNTN1, ZYX, CCL7, ASPH, CTSO, GALP, RBP7, LRRC15, SERPINA11, APOA1, CLPS, MMP8, QPCT, GNPNAT1, VIM, FSTL3, GNPDA1, MICB, ITIH3, DKK3, GSR, ALCAM, CCL16, GKN2, ITIH5, ROR1, CSF2RB, PPA1, POLM, HSPG2, DCLK1, NT5M, CXCL5, DAPK2, TNFSF12, PRKCA, KLK11, VWC2, PTPRS, ACP6, PDGFA, EHBP1, ENPP2, TMEM132A, LEPR, EGF, NAAA, NSF, TGM3, RARRES2, EPHA1, GSN, ISG15, SORD, MCF2L, EGFLAM, STARD5, RSPO3, SERPINB5, TPST2, SERPINE2, CFB, GOLM1, TMEM132C, RAB31, DTD2, HTATIP2, APOH, MUSK, FCER2, MATN3, NUDT2, FCGR2A, DEFB1, CLSTN1, APOC1, CD274, FCMR, FAM3B, SEZ6L, LGALS3, ALPG, MXRA7, CPNE1, IRAG1, CLN5, TAFA5, GOLM2, ENPP5, ATP1B2, GZMA, FOLR3, NCR1, DNAJC30, GLO1, ASIP, TNFRSF19, FSTL1, HS6ST3, ADH4, GMPR, USP15, ANXA2, TMEM190, GPNMB, S100A16, SERPINA3, ARL3, LRP10, SRA1, NRXN3, CTSV, FAH, FAHD1, MBL2, ENG, ARSA, BCAN, FGL2, HAVCR1, CAPG, KLK13, PROC, PDCD5, THBS2, COL2A1, FUT8, GFRA2, PDGFRB, FBLN5, LDHC, PKP2, LCT, SLITRK5, TREML2, TAPBPL, PNLIP, TBCE, PMEL, TNFRSF21, CAMK2D, CCNH, RRM2B, FCN2, ATXN3, CRYBB1, NMRAL1, AKR1B1

Column: CNS-31-e70294-s002.xlsx-S3-Unnamed_14; CNS-31-e70294-s002.xlsx-S7-Unnamed_1
Genes (36): GM2A, SERPINA3, SH3BGRL3, DNAJB4, HAVCR2, GGH, GOLM1, LDHC, TPST1, FCGR2B, CTSD, PDCD1LG2, ARSA, TGFBI, MICB, PLA2G12B, MATN3, RSPO3, FCGR2A, EVA1C, ALKBH3, PI3, GLO1, CRYBB1, NRXN3, MXRA7, FAH, GPNMB, CLEC3B, NUDT2, HDHD2, NANS, IDO1, CD7, EHBP1, SORD

Column: CNS-31-e70294-s002.xlsx-S4-Unnamed_1
Genes (1686): BAG4, TNF, PDGFRL, STX1B, SPINK1, YME1L1, NXPH3, PSME3, THTPA, B3GNT6, TRDMT1, SGTA, COTL1, SNTA1, LST1, CRP, SERPINA1, IGLON5, FBLN1, PSAP, TNFRSF14, DEFB119, DNAJC4, BPHL, COLEC10, C11orf87, NSFL1C, DAP, LYZL2, ERH, BACH2, IL4R, GFUS, MMP3, DCTN6, NMB, LILRA5, DDX39B, IL25, VSIG2, SCGB2A1, CGA, DDIT3, MFGE8, DLX4, DEFB4A, ATF6B, KIF23, TAGLN, CBR1, IGFBP1, TFRC, JPH4, VPS29, CSNK2B, RORC, CRLF1, SHC1, NUDT2, RNASE2, TMX3, IGF2R, ID1, FETUB, ITM2C, TAFA5, TNS2, VWC2, IRAG1, CRADD, RNF43, PCDHGA12, ERP44, FUT8, ANP32A, INSIG1, FAM3D, PTGR2, UGT1A1, TNFRSF19, ANTKMT, ACYP2, ACADS, GPX7, TMED2, ACOT8, CTSB, CCDC80, SPHK2, CLU, FGF23, CSMD1, OMG, CD320, B2M, PAFAH1B3, GLYAT, MBD4, TP53I13, TRH, C2, CD44, GPNMB, FKBP1B, MCL1, MYOM2, ECHS1, UCHL1, EGF, PIP, CRELD1, ITGAL, PCDH10, DYNLRB1, NELL2, CHFR, MXRA7, MPZ, ITGB5, PPFIA1, STIP1, PYY, FGL1, IARS1, GLO1, GSTO1, HGFAC, CAPG, LCK, ANXA4, ANXA7, SET, PGM2, LILRA4, PNLIPRP2, SCG3, BAG5, SFRP1, NOVA1, MARK3, MATN3, ZNF560, RND1, CCNA1, CCNH, PAM, GNLY, TARBP2, FCER2, LEAP2, CGB2, PFKM, CLIC1, TNFRSF13C, CDON, ATP5PO, CACNA2D3, DYNLT1, NFE2L1, LSAMP, YTHDC1, TYK2, VNN2, SPRED1, NFASC, LRP2, EVPL, TOR1AIP1, CD7, SECTM1, RNF215, CACYBP, APBB1, EFNB2, PPID, RFESD, TMEM106A, KLK10, CSF2RB, PRDM4, ASPH, ARID1A, CRISP2, CST8, AK2, ATP1B2, RET, LACRT, CNTN5, EIF4A3, UBE2J1, TMEM25, ZHX1, PDCL2, FAHD1, IRAK4, ETNK1, PNLIP, AZGP1, RABEPK, PPP4R3A, IDI2, RBBP5, ATAD2, CFB, LRPAP1, CXCL11, SEZ6L, SELENOS, MRAP2, ST8SIA2, FCRLB, LILRB2, FYN, PROC, EIF2B1, ROR2, NEURL4, ANTXR1, TBCE, TXNDC5, NPTX1, IL23R, CD9, ABRAXAS1, RELT, KIRREL2, ERO1A, ASAP2, SPON2, PILRA, INSL3, TINF2, NEDD9, IGSF8, PIAS4, P4HB, CNTN1, HAVCR1, LIMA1, PPP3R2, ACE, ZNF23, ACP6, PCOLCE, PSAT1, MYL7, KREMEN1, NT5C, CALY, GALNT16, C6, NUDT1, FLT1, RNF34, MZF1, CST4, AURKA, PSIP1, SHC2, BTNL8, NXPH2, FSHB, ZNF10, DNM2, NDUFA5, HERC1, ZG16B, NGF, HAMP, VIT, SPINT1, EIF2S1, NT5DC3, SLC4A8, ST6GALNAC6, SYT11, JPT1, REXO2, FAM3B, IL33R, ASF1A, B4GALNT1, GFRAL, FLRT1, MSH2, TALDO1, COL10A1, PLG, SULT1A3, LDHC, TNFRSF4, ADAMTS13, SERPINA6, PELO, C1orf210, SPATA31D4, TMED10, GLCE, SPINK5, CNN1, TNFSF8, ACVR2B, PSG6, POMGNT2, CLPSL1, BAMBI, TREML1, FER, ANK2, SEMA4A, AMY1A, NMRAL1, SPARC, PTGR3, PTPN6, SENP7, KLRC1, LIF, GAL3ST2, S100A16, ST3GAL6, FCMR, TOLLIP, UBD, BMPER, PALM, CRYBB2, VSIR, PABPN1, ATG4B, NCMAP, PTGFRN, TSN, RPS6KA1, POMGNT1, ATP5F1B, RGMA, SLC6A9, PPCS, SLC5A5, CA13, MAP1LC3A, KLK11, EHD4, PLXNA1, ARF3, NT5C2, GOLM2, MGAT4B, PUS1, DCTD, NPTX2, BID, USB1, RGS5, BMP10, TNFRSF12A, IBSP, TCL1A, ANXA10, ALPL, DECR2, RNASE13, MSMB, HSP90B1, ELMO1, DPEP2, ADK, AGAP2, NME4, BTN3A1, GALE, BRD4, POSTN, KLRC4, ACADSB, FCN3, C1S, SOD2, MDM4, INHBC, LGALS3, AK4, CALB1, TREM1, MYORG, RAB27B, CLTC, KRT5, TNC, ESRRA, MFAP4, HSPG2, TMEM190, RBP7, CCNA2, FUT2, PTP4A3, FKBP4, CALCOCO2, LRP12, CTSS, CREB3L2, ENTPD3, PAWR, CDC42, SPATA20, IAPP, BARD1, DHX58, TRAPPC5, RCVRN, C8G, SH3GL2, CDH5, RAB31, GSTM4, LRRC15, PTEN, VWA2, AKR1B1, HAVCR2, TPSAB1, PCBD1, SLC3A2, PDGFA, C7, RBBP4, PTK7, BMP3, TGFBI, GCKR, DEFB135, DCAF5, SLC3A1, EXOSC8, TMX2, AGGF1, SPIN1, ANXA11, GOLM1, CDKN2D, KIR2DL3, RCAN1, ARMC5, TSG101, EDN1, USH1C, BCL2L11, ARF1, MTHFSD, CD93, PLCB1, PRNP, ZNF774, SHANK1, LONP1, TOP1, SIRPB2, PRCP, LCN1, OLFM3, IL18BP, COX6C, IL2, TNFRSF6B, NUDT3, PLA2G2A, ACRV1, ILK, AK1, RAB21, SEMA3C, ADAMDEC1, HSPB6, GAPDHS, PCYOX1, SETMAR, SLITRK5, MAPK13, LTA4H, IL17F, ESM1, CLEC3B, SPTLC2, PTPN9, STX3, CRYAA, ELAPOR2, CPNE1, CNTN2, WSCD2, ZNF415, RARRES1, TMEFF1, ITM2B, NOTCH3, UBE2T, SULT1B1, MPO, LBP, CNOT9, CLEC12A, HPGD, CCL7, CCDC126, GAA, FOXC2, CLEC11A, SLITRK6, PPIG, C3orf18, PRDX6, CARD9, SCUBE3, REG1A, SHBG, B3GALT6, PGF, LMAN2, CRIPT, POLM, ITIH2, PTK2B, CAT, BST2, FSTL3, TREML2, TOMM20L, GDF15, SNRPG, ADH6, RTF1, RAB17, AMN, GRB14, TXNDC11, PCSK2, BDNF, PPP1R3B, FRRS1L, PDGFB, SPINK2, GNGT2, HSD17B8, CSNK2A1, ARG2, GSTM1, SLIT1, DNAJC30, BRSK2, TIMM21, RRM2, SPINK14, RRAS2, DIABLO, C1orf198, ZPBP, CLTA, CASP3, VWC2L, GPHA2, NODAL, TIRAP, ABO, ZFAND1, MRPL14, COL28A1, ARMC10, RSPO1, S100P, EMILIN3, LTA, TCP11, PENK, ATXN3, SYT5, MAD2L1, CD177, TMEM132A, GHRH, MAN2B2, VWA1, STX1A, GOSR2, HIF1A, MARCO, NTM, SSU72, FAIM, KAT2A, EGFR, WNT10A, FAM177A1, JAG1, TEAD3, CMPK1, APPL1, DTYMK, OSM, PC, LHCGR, SEC22A, CYTH2, RUFY1, CERS5, PF4V1, GGA3, BCAN, SAA4, B3GNT4, PAPLN, CBR3, COL15A1, TIMP3, EFNA4, FSTL4, ADI1, ADGRF5, NDRG4, MRPL2, CTSD, TPSB2, NR1D1, AIF1, FGG, ADAMTSL2, GAD1, HSD17B14, DKK3, HCN1, PARP1, DEFB1, IL5RA, CDC42BPA, FABP12, EVA1C, MAP2K1, SCGB1D2, FGR, FCGR2A, CNEP1R1, BMP8B, PRSS8, CACNB4, SAYSD1, KIR2DL4, HTR2A, CPOX, CA10, SERPINA10, CER1, EDIL3, MDGA1, SCP2D1, BGLAP, TPST2, KAT2B, FTCD, ARHGEF25, CD109, FAP, CD209, KAZALD1, IFNAR1, AARS1, A1BG, GNMT, ARL3, NAPA, CYCS, CD8B, IRF9, NTRK3, GCH1, CUBN, IGSF3, ENSA, PLAAT2, MCM6, EIF4G2, COMMD9, DPEP1, BCAM, LHB, TCTN2, PSAPL1, MAPK3, PMEL, SPTLC1, KNG1, AOC2, HEPHL1, CASP10, GMPR, UBQLN4, BTD, HABP4, ITPA, CBLN1, GKN2, GGH, LUM, SNX8, LDHA, REG1B, DRGX, DDIT4, LAMTOR3, GORAB, HBB, PKDCC, FLT4, BCL2L2, GAS6, TMPRSS11A, MAPK10, ATG3, BOLA1, SMOC2, PZP, PLEKHA1, WDR5, SPINT2, ITIH5, EPS15L1, MTFR1, HAAO, TMOD1, CHST6, LDLR, CNTN4, SRC, ITIH4, REN, NRSN1, ANXA1, PLAAT4, MAPRE2, ZNRF3, ZNF382, MAP2K4, ISG15, A2ML1, UBXN4, HYAL1, PMM1, FABP9, ARHGAP30, GLRX, AGRP, JAML, ARHGAP1, ZWINT, RPIA, CRISP3, CEACAM7, SNPH, CCL25, ARSA, CCL16, LGR4, ALDH1A1, PIP4K2A, FGFRL1, NID2, PLVAP, F11, TMEM132C, CEACAM3, ACSF2, MGAT2, VHL, MAPT, CKS1B, FGFR3, RGMB, SMOC1, HADH, DNAJB11, ZNF843, CHST5, RANBP1, TIAM1, ERAP1, F10, A4GALT, DOC2B, JCHAIN, GLUL, SNX3, ITIH3, STARD5, C3, NRXN2, APOB, SUMF1, STMP1, HOMER2, KERA, CHEK1, PSG11, NRXN3, IRF6, RAPGEF5, IL37, ADCYAP1, GSTZ1, RPRD1B, IGFL3, CXCL1, WFDC11, JAKMIP3, TNFSF12, ADGRB3, RSPO3, SERPINB5, HMGN1, COG8, AK5, ITGB6, RPN1, ABLIM3, LRRTM4, ENPP2, RAB1B, HNRNPDL, ZAP70, GP6, SELL, TOM1L1, RBFOX2, RDH16, TNFRSF10D, COCH, IGF2, FRZB, IDUA, STAU1, FBXL4, TRA2B, SLAMF1, LILRA3, LY6G6D, MAP2K2, CUL9, PSG9, AKT2, KCNE3, RAD23B, FSTL5, PSMD9, NCAN, ENPP7, HSPA1A, CTF1, ANGPTL3, ELANE, MOG, POFUT3, VIM, EPOR, ZYX, VAMP8, TGM3, GM2A, EGFLAM, NRGN, SIRPB1, PGLYRP2, PRDX3, DCLK1, LIPK, HMGA1, STAT3, MRPL58, HP, NXT1, TBK1, CD3G, ADAM7, UGT2A1, MMP12, MMP16, CXCL5, LARGE1, METTL24, DDC, TRIM3, NAPB, GSR, SNCA, SPN, VAV1, ENG, IFNA7, MANSC1, GNPDA1, CERT1, ARL6IP5, CSTL1, LRRC3B, HSPA5, BAG1, ULK3, BMP1, ECE1, CDC25B, GDF2, CLPSL2, IDH1, PRSS3, IRF3, RNASE3, SH3BP2, TENM3, MPZL1, RAN, C1D, USP15, B4GALT6, PTPRS, CSK, LPCAT2, HTRA1, SELE, MUC1, RHOA, C1R, RMDN1, BTN2A1, SHMT1, ECRG4, BTN3A3, HPGDS, APOC1, POMC, KPNA1, ADGRG1, SLC30A5, SURF1, XXYLT1, PSMA5, FAM20B, CREG1, TOPBP1, EMC1, CLEC2B, ULBP1, NAGK, SULT2B1, MMP7, CXCL16, P4HA1, NSF, CMBL, CYTL1, MTHFD1, PDE9A, PTN, PRKCZ, LGR5, KLK13, SRP14, INPP5B, PRSS57, BCL10, MBL2, LGALS9, SDSL, ALPG, SPINK13, THSD1, IVD, CNRIP1, EPB41, SORD, ADH5, APOM, HSPB1, LPO, ZPLD1, VWF, HS6ST3, BPIFB1, PLAU, LYSMD4, IGF1, IDO1, RPS5, FCGR2B, DKK1, GLTP, U2AF2, RUNX3, MCEE, JAM3, CISD1, ANGPTL4, MRPL33, RALB, GPX2, PPP3R1, TIMP2, RRM2B, CLN5, MPP7, TCP1, LYVE1, PSMA3, MFAP5, EDAR, IQCF3, MMP8, RORB, DLL1, FJX1, CCL18, PDGFRB, ADM2, FHIT, S100A2, PKD2, DHX38, GMFG, KIF16B, AGER, SPR, RAMP1, ADH1A, DCUN1D3, TMEM230, ANXA2, MUSK, CDNF, KLB, GRP, NRG1, CPZ, PAICS, ALKBH3, C1RL, ANG, DPYSL3, TIMD4, CST3, FGFR1, COL1A1, ALAD, VAMP4, CLEC2D, MAP1LC3B, SCMH1, SERPINI2, TNXB, DYNLL1, KIF22, UXS1, GALP, DLK1, VSTM2L, STMN3, SIGLEC12, SERPINB1, VTI1B, EMC8, ASRGL1, ANGPTL8, EPHA1, LOC102724197, SORCS2, ESD, FAM171B, GPN1, PLBD2, EPHB1, CD163, ITPRIPL1, CLIC5, SCAMP5, CFHR5, RBM17, SIGLEC1, OXT, IDE, CTSH, PPIH, PEX5, IK, NAGLU, NAB2, NT5M, SNX1, CADM3, DTX1, KLRC3, PPP2R1A, B3GNT2, CKB, SRL, RFK, MMP20, CD68, APOA5, TAFA4, MAFG, PLXNB2, RAB26, WNT3A, PGAM1, SST, BCAT2, IL1RN, CEL, RAB14, UFD1, CA3, SERPINA9, CROT, CDK2AP1, PGLS, GPD1L, APOA1, INS, CAPZA1, SEMA6B, TFAM, ARFIP2, DOK2, NEU1, NANS, GNS, GNPNAT1, RPS27A, F7, ZNF276, MRE11, NUDT9, HMGCS2, FERMT3, VASN, SYN3, LILRB1, STX2, CCN4, APLP2, NAAA, CKMT2, VLDLR, PAIP1, HRG, SH3GLB2, SIGLEC14, APBB2, WFDC1, KRT72, BRD2, FCGR3B, RPS3A, AOC1, RAB3B, RASA1, MICB, MANSC4, TAPBPL, HBEGF, RTP4, EXOSC3, LIPN, LRRC24, IMPDH1, MFAP2, ILF3, UMODL1, HBZ, CNTNAP2, LDHB, SELENOW, PON1, RAP1GAP, PCK1, RBL1, PCDHA4, CD74, POLE3, FAM171A2, GDI2, PEBP1, SMARCC1, SSB, ROS1, TLR3, CTSV, LEPR, EIF1AD, CTSO, EIF4EBP3, PI15, PDIA3, HDHD2, MAD1L1, NUDT5, HEBP1, TFF2, TNFAIP3, TSNARE1, CENPW, PRR27, SIGIRR, KIN, IL15, SERPINA4, MYZAP, GABBR2, ACP5, LGALS7, PCBD2, MRPL55, FGFR4, CEACAM4, CKMT1A, PEX14, GSS, FIG4, MED1, HSPA13, TMEM52B, SMPD1, FGL2, PSG5, NTF3, TREM2, PI3, BPI, PKP2, NPNT, PMM2, PDCD5, KEAP1, SRP19, SIGLEC7, CHGA, DSG3, CPD, TACO1, PGD, TRIL, CD244, PSG7, VSIG10, SNAP25, IL7, LRTM1, C1QC, MICA, IL9, BCHE, PANK3, NFKBIB, POLR1C, HNRNPD, CDSN, CD47, ST6GALNAC3, FAM107A, SMAD3, FRS2, QPCTL, CDH12, HDGF, CFC1, LY75, PDE2A, BNIP3, DDR2, BAG2, PRKCA, ARL9, BPGM, PITPNA, SYNGR3, UBE2G1, CHST3, EBAG9, HOGA1, DHPS, GRB10, IGFALS, TMPRSS11B, THSD7A, DTD1, HINT2, CHST12, HS3ST5, LCT, PLK1, NCR1, PLA2G12B, JAM2, GZMA, GPC6, HTATIP2, CEACAM8, EPHA2, CHIT1, STMN1, SIRT2, MFNG, QPRT, BST1, ERCC4, PCSK7, RBBP9, SERPING1, CISD2, ENO3, DNER, TLR5, CLSTN2, CHST4, DLG2, ADH4, TSR3, CST5, CPA4, HMGB1, IFIT2, SF1, IGFBP3, NUP210L, S100A13, ASIP, TAPBP, MVD, CAB39, SEMA7A, SBDS, CHRDL2, SRSF6, CYB5A, PIGR, ANTXR2, FNDC4, IL17RD, SMR3A, AAGAB, SLIT2, RTN4IP1, NOTUM, RARRES2, DNAJB4, DCP1A, DENR, RNASET2, LYPD3, IER3, CELA3B, HNRNPM, HPX, STX6, MYC, THBS2, NAIF1, APOC3, PRDM1, PTGDS, MRAP, MORF4L1, AKR1A1, ECH1, PDCD6, UCN3, MAX, COMMD1, PDE6D, DPYSL2, TOM1L2, CHST2, PTPRD, RAB2B, CDH8, GABARAP, CCL4L1, CHL1, LEFTY2, NNAT, RAB22A, MMP13, PTS, MST1R, ADAM15, GUCA2B, RNASE10, DUSP28, OLR1, LIFR, ZNF329, MAPK12, RAD1, C5, DNAJC27, STMN2, DHRS9, GPR26, APOBEC3G, CLEC4C, PROK2, CD247, EPDR1, ENO2, FOLR3, TPSG1, BCCIP, FSTL1, EPHA5, NAXE, APOH, CST6, ACBD6, ARHGEF2, NDRG3, MTHFS, IFNL2, SERPINE2, AGR2, EMID1, ZNF410, PRTN3, ENPP5, MMP17, GDF11, SMTN, JARID2, MACROD1, TNFRSF17, CD8A, ADH7, CD79A, IL36A, KCNF1, TAGLN2, HSD17B7, VASP, SEMA5A, C18orf32, FGF8, GCDH, TNFAIP8, PRG3, ANXA3, MXI1, ROR1, KPNB1, SAMHD1, HIBCH, DUSP4, MGAT4A, TOX3, PDCD6IP, SDCBP2, GSTA1, NXF1, SEMA3B, DEF6, APOE, KLK14, CCL26, SCARA5, CAMK2D, HSPA8, ITLN1, TPST1, PRLH, CPLX1, EGLN1, IL26, RETN, SERPINA3, RDX, LYG1, MCF2L, IL27RA, HK1, SEMA3E, B3GAT3, AMBP, CD274, AMIGO2, TLN2, CHEK2, KLKB1, RPP30, ALCAM, PYDC1, PTGR1, VPS26A, MPST, CLEC4G, PCMT1, NRBP1, RRAS, LRP1, RBP1, PSMD5, SEC61G, SULT2A1, WARS1, FGF12, BPIFA2, DUSP15, SMCO2, PSG3, LZIC, LRP10, IL38, PDCD1LG2, DARS1, TNFRSF21, TFF1, SPOCK2, ITIH1, CNOT1, CRYBB1, RNF149, PTPN11, PPARA, CD2, SEZ6L2, PAK5, EIF5, TLL1, ASPN, FAXDC2, CASQ1, SRSF7, IFNW1, CLPS, USP28, LSM1, LRRC4C, ARHGDIB, POLR2J, GDA, PFKFB3, CARTPT, SERPINA11, ADH1C, ACP2, PRL, OBP2B, MASP1, SLITRK3, SYT17, ALDH6A1, FANCL, TTC17, PACSIN1, PDE5A, CTNNA2, CDKN2C, PCDH8, LRP11, PRRG4, SPINK4, CD160, HTR7, CAMK2B, IL11, GSTM3, SMIM13, ALK, EZR, DEFB129, GRN, SRA1, GSTA4, SDCBP, APOD, RAB32, TDO2, ST8SIA4, PPCDC, SH3GL3, CTRB1, ARF5, DCN, XRCC1, ULBP3, SLC22A16, NCAM1, DTD2, VPS25, MNX1, GFRA2, OLFM1, SIAE, SEMA6A, CD46, TNFSF14, SH3BGRL3, GPT, RBP5, PNKP, APBB3, CRTAM, FEV, UBE2C, PTPN1, CDH11, SOCS3, YWHAE, BLVRA, NCR3LG1, GLP1R, CST7, NUDT16L1, DAPK1, KLK9, FBLN5, SNX17, XRCC6, NAT14, CFHR1, NAALADL1, ARHGAP45, COL6A2, PNLIPRP1, TESC, ARL11, RNASEH1, CR2, ADAM23, GSN, FCN1, PPA1, COL2A1, CTSC, SVEP1, TLR4, PLAAT3, DNAJC15, SNUPN, PRSS2, CLSTN1, RND3, APCS, CSF1R, COL6A1, GFAP, HNF1A, LAMA4, ASH1L, ALDOC, PKLR, TANK, PRKCI, FUT3, FAH, FCN2, SAR1A, COL11A2, NHEJ1, ZNF18, HSD17B11, MRPL32, NTS, AGT, COX6A2, WWC1, SMAP1, ARL5A, QPCT, ANAPC7, HNRNPK, TOR1AIP2, CD14, PTPRJ, CD83, DAPK2, ACADM, SHC4, EHBP1, IFNA2, CELA1, BAD

Column: CNS-31-e70294-s002.xlsx-S5-Unnamed_3
Genes (327): STARD5, CRELD1, TLL1, CAMK2D, FRZB, GFRAL, ADH4, C6, SELENOW, MXRA7, DNAJB4, APOH, CFB, FGFR3, SDSL, FCGR2A, ACYP2, NRXN3, ACP6, HEBP1, TIMD4, SLIT2, LDHC, TPST2, TPSAB1, TNFRSF19, LCN1, PDCD6, TGFBI, RALB, PYY, LDHA, TNFSF14, CAT, PNLIPRP1, HRG, ADH7, PSAP, FCGR2B, ARSA, CST4, CLN5, PDGFRB, S100A16, NSF, MUSK, GLCE, SERPINA10, GOLM2, PAICS, FGFR1, MMP8, EGFLAM, CNTN1, DCLK1, DLK1, ADK, CLSTN1, ARHGAP45, SH3BGRL3, CKMT1A, GAS6, ATP1B2, ADGRG1, ZYX, CLPS, ASIP, QPCT, BST1, NID2, PGLS, EHBP1, TAPBP, JAG1, POMGNT2, C1RL, TNFSF12, FCMR, SERPINB5, CD274, SH3BP2, BCAN, MMP16, NAAA, SERPINA1, GMPR, PNLIP, TMEM190, LRP10, WARS1, SORD, NANS, APOM, KREMEN1, PIGR, VIM, BTD, CTSB, GLO1, EGF, PTPRS, VAV1, HAVCR1, NFASC, LGALS3, IRAK4, ANXA4, LCT, FOLR3, CNTN2, FSTL1, NPTX2, GSTO1, GGH, RBP1, CD109, POLM, PARP1, CHGA, PDCD5, MAN2B2, BMP1, IL5RA, CBR3, RSPO3, PTPN9, MAPRE2, SEZ6L, SLITRK5, GPN1, CHL1, IGFALS, SERPINA3, NHEJ1, CD38, SMOC1, SCUBE3, APOC1, USP15, MICA, PI3, CTSD, MICB, RBP7, ATXN3, ALKBH3, GFRA2, MCF2L, ITIH5, ANTXR2, EDIL3, MBL2, GKN2, ROR1, TNFAIP8, TAFA5, CR2, TGM3, COL2A1, SRA1, NMRAL1, RRM2B, CST7, F10, LPO, HS6ST3, ASPH, FUT8, TAPBPL, TREML2, SERPINE2, FBLN5, MVD, TRDMT1, THBS2, QPCTL, CAPG, ISG15, MAP2K1, ALPG, ALCAM, HTATIP2, PKP2, UXS1, KLK13, TMEM132A, TNFRSF17, RAB31, MPO, DAPK2, PTEN, PROC, TREM2, FCN2, ASF1A, C1orf198, FETUB, SNCA, PFKM, TESC, APOE, COL6A1, EPHA1, VWC2, APOA1, CD7, FAH, FAHD1, GZMA, RGMA, TNFRSF21, PMEL, ENPP5, GNPNAT1, POFUT3, BPIFB1, FAM3D, DEFB1, GSN, CD68, ENPP2, PDGFA, REN, KLK10, PTGR1, LIPN, MATN3, PEX14, HP, FGL1, DTD2, FCER2, CTSV, MGAT2, RET, CDON, EPB41, CRYBB1, TFRC, KLK11, FSTL3, SHBG, GSR, CSF2RB, FTCD, ARL3, TFF1, CCL16, DNAJC30, LEPR, FAM3B, TPST1, SERPINA11, EGFR, DKK3, MFGE8, CMBL, HAVCR2, LRRC15, TBCE, PRKCA, GOLM1, IRAG1, HGFAC, GCKR, B3GNT2, IDO1, HDHD2, CRP, PCBD2, ESM1, ENG, NCR1, HSPG2, PDCD1LG2, PAM, CTSO, RARRES2, APOC3, EVA1C, IDUA, ADH1A, RFESD, FGL2, BCAT2, AGRP, F7, ATF6B, PDE5A, GFUS, SERPING1, ALDH6A1, BCHE, CXCL5, CCL7, ANXA2, CCDC126, ITIH3, EPHA5, NT5M, GM2A, AKR1B1, COL10A1, SEMA3C, EDAR, NUDT2, CHST12, KIR2DL3, CCNH, PPA1, GPNMB, PLA2G12B, TMEM132C, MAP1LC3A, GALP, FAM177A1, PROK2, LRPAP1, CD46, GNPDA1, C1QC, CLEC3B, DKK1, ADAMTS13, CPNE1, PRCP, PRSS8

Column: CNS-31-e70294-s002.xlsx-S6-Supplementary_Table_S6_Colocalization_Results_of_Plasma_and_Brain_Proteins_with_PD_Progression_and_Onset
Genes (42): VKORC1, GAK, COL10A1, MICB, GLO1, CD7, CRYBB1, EVA1C, GPNMB, PI3, MATN3, EHBP1, NRXN3, RSPO3, IDO1, ANXA2, NUDT2, TPST1, FCGR2A, TGFBI, MXRA7, HAVCR2, CTSD, CLEC3B, FAH, DNAJB4, SORD, GM2A, PDCD1LG2, PLA2G12B, HDHD2, SH3BGRL3, FCGR2B, GOLM1, NANS, CD38, GGH, ARSA, ALKBH3, LDHC, FAM177A1, SERPINA3

Column: CNS-31-e70294-s002.xlsx-S8-Supplementary_Table_S8_Brain_proteins_associated_with_PD_progressions_and_onset_identified_through_PWAS_analysis
Genes (1128): TSPAN9, CAPG, PLXND1, MTFMT, BKGD, ADSL, C2CD2L, TRAF3, CAP2, GSTT1, TEX264, GSTT2B, COX11, PDF, SLC25A24, SLC66A2, CARS2, NME7, MIX23, ADCK1, GSTM2, DSTYK, PLIN4, TNC, CLGN, SOAT1, CPNE1, AUH, NFXL1, CCDC25, GSDME, ACSF2, SRR, ARHGEF25, SUCLG2, DTYMK, OXSR1, HNRNPK, EXOG, RAB5C, PYGM, TYK2, RMND1, GDI2, UMPS, SAP30BP, THEMIS, LDB3, CYB5R3, RIC8A, L2HGDH, PGM1, H1-2, ATXN3, IRAG1, LMOD1, EPHX4, TAOK3, GSTM5, ETHE1, CLCC1, IL16, TARS3, TAMM41, KIF21B, RTCA, ABL1, REPS1, GALK2, SHPK, ACO1, MRS2, CTSH, GFM1, CRAT, CNDP2, MX1, CES1, GAK, NUDT16, IFI30, OPLAH, LGALS3, CSRP2, ME1, MRGPRF, CBS, SFXN4, GDA, PDIA4, DECR2, ZMPSTE24, ALOX5, NDUFAF2, ACYP1, BCAN, CSDC2, DMAC2L, IDH1, HIKESHI, NPM2, VKORC1, ACADM, PLD2, BOLA1, NAGA, FDPS, RCN1, PPP1R7, S100A4, NUDT2, ASS1, C4A, VWA8, ACAT2, SNX19, RHOT2, AS3MT, B3GAT3, TMEM245, PGM3, SARM1, TPRG1L, ACOX3, PDLIM4, GSTM3, FAM221A, SEMA4D, RETREG2, PDLIM5, LMO7, CCDC127, CA4, IST1, CAMKK2, REEP6, NQO2, LPCAT1, ALKBH5, ALG11, PLPP3, LYRM9, SNX32, WDSUB1, ACOT1, NIT2, DHRS7, SLC20A2, BLVRB, FARP2, PCM1, CYP4F11, PGD, MOCS2, DHRS11, HLA-DRB1, TMEM106B, JMJD7, CPOX, FBXO3, CEP41, CACNA2D2, FPGT, P2RX7, RDH13, CPVL, PPP2R5B, ANKMY2, COQ5, ARF4, THEM4, SLC27A2, ARHGAP25, ESYT2, BID, YOD1, FBP1, ISLR, CEBPZOS, UBE2L6, SAT2, GTF2F1, MGST3, MEAK7, SLC41A3, CARHSP1, ANXA5, PLS1, STXBP6, CLPTM1L, NCOA7, MOXD1, FMNL1, DDHD1, GSDMD, WIPI2, LNPEP, LONP1, GCAT, NT5C1A, C3orf18, GART, PSMF1, ASAP2, ARL3, SPRYD4, PPP3CC, ANKRD16, HIBADH, MKRN2, ASRGL1, NXN, LAMC1, PON2, ERAP1, IQSEC1, EPS8L2, NIPSNAP2, ABHD11, CAND2, GOLGA3, CRABP1, DNAJB4, SPAG7, PSMD5, GRID1, BTN3A3, SLC15A2, NAPRT, COMTD1, COL14A1, PITPNM1, MERTK, GLO1, FTSJ3, IFIT2, OSBPL8, COL23A1, CYBRD1, PYGB, TYMP, FAM131B, FLOT2, IAH1, EMB, PLEKHA2, MIPEP, NUDCD3, MANF, CORO1C, XAB2, CPPED1, MFAP1, AARS1, CCS, CAB39L, NT5C2, PALM, SLC25A12, TMEM43, PLGRKT, AMZ2, DDT, MTAP, COMT, MYO6, CRYZ, SWAP70, RNPEP, RDH11, SCARF1, ANXA4, TMEM132E, SEC23IP, SYT1, RNF141, DHRS1, AKT3, COMMD7, PPA2, SFXN5, SIRAL1, PPFIA3, DBNL, PPFIA1, STAM2, WIPI1, SDR39U1, TMEM109, EXOC6B, ACOT4, TRIM47, ATG7, ALDH2, GTPBP10, ACE, NTPCR, SLC7A5, ENDOG, LYRM2, NUBPL, PGM2, RNH1, BICD2, DOC2A, CRPPA, OS9, TPBG, SQOR, TFG, ANK1, RGS7BP, MGMT, ATP8A1, SDHAF4, SLK, ECHS1, PTGDR2, SCLY, IVD, AGL, CANX, SESTD1, NTM, STX17, PPP1R14C, GRIA4, OPA3, CHCHD2, CRLF3, CALU, CFDP1, SPATA20, NMRK1, FAAH, ACADS, MPP3, RAD23B, MTHFD1, FAM114A2, MRPS27, ADD1, GFUS, STOM, PIK3CD, FAM91A1, SLC22A5, MLF1, GRIN2B, RRAGD, INPP5E, CTPS1, RINT1, MICAL1, SUSD5, BLVRA, MCEE, HSDL2, ACTN2, TFAM, ZFYVE19, TUBA8, UQCR10, NQO1, SLC17A5, DPCD, ERICH3, CNPY2, SCRN2, SLC2A5, LACTB2, ADHFE1, ADCY3, PLCB3, THUMPD3, ROBO2, ALS2, KCTD21, LRPAP1, EEF1AKMT1, LSS, SLC16A7, ARSB, LYZ, THG1L, VPS4A, ADRA1A, DHRS4, LPCAT2, LHPP, PSMD9, TPD52L1, ISCU, PSMB9, GDAP1, PHACTR4, TIMM44, SNAP47, CCDC92, PSMB4, IPO7, SNAP91, BCS1L, ACTR1B, ECH1, DMAC2, PPM1F, TP53I3, LACTB, SENP8, PIP5KL1, MAP1LC3A, STING1, SLC25A15, PNMA8B, CRTAC1, RIDA, THEM6, MT1G, EARS2, EPHX2, LSM6, GFM2, HDHD2, DLD, PLA2G4C, BCL2L13, HTATIP2, GPX1, DNM1, ALDH9A1, MRI1, BLTP1, APRT, ADPGK, DARS2, PISD, C4B, ALDH16A1, CERS1, TGOLN2, TPM3, PPOX, MVK, GALM, PHYHD1, AK3, DPYSL4, DNAH9, SNCG, FOLH1, NUDT6, GTF3C1, AARS2, TOR1AIP1, SCO2, ADO, CSE1L, PRKCD, HARS1, TREX1, LRP4, CPNE3, ETFA, MAN2B2, DCUN1D2, LARS2, PCMT1, EMC1, WDFY1, GPN2, NIPSNAP1, HEXA, ATG4B, MAN2C1, S100A1, TXN, VWA5B2, HYI, EFNB2, CARTPT, SSTR2, TMED8, DNM1L, VAPB, FDXR, S100B, DGUOK, BMERB1, ATPAF2, FARS2, ITGA6, IMMT, ASL, NMRAL1, EEPD1, RRAGA, GDPD1, ERLIN1, GLB1, CHMP7, PNPLA7, TRNT1, CTNNAL1, ASPHD1, RETSAT, ARSA, MLYCD, TBC1D9B, CNNM2, MESD, MTRF1L, EFEMP1, ACAP2, SART3, TTC38, MECR, SMIM8, FCGBP, ADA, TBC1D13, NHLRC2, GNPDA1, TMEM51, PDLIM2, EPB41L2, CDH7, DPP7, APOL2, LRRC40, PLSCR4, ELP2, EHD2, PGS1, KATNAL1, NT5E, ETFB, STX6, MMUT, RAB4A, EMILIN2, LARS1, CDH13, PMM2, TSTD1, CTSZ, SNX30, NCK1, EIF5B, TECPR2, OGFOD2, NFU1, PFAS, RECQL, NIT1, SLC25A27, MADD, MYO1B, PNPO, RAB31, PDK1, EMC2, JAM2, SFXN3, MXRA7, BCAT2, NIPSNAP3A, NT5DC3, ME3, SVIP, ACSS1, ALDH1B1, CCZ1B, APMAP, IQGAP1, MAP1S, ADH5, SNX15, DGKE, ART3, MT1E, KYAT3, ATP5PO, GUF1, SRPRB, SARDH, CAVIN1, BDH2, ODR4, THAP4, NLRX1, PON1, GMPPB, HBS1L, UCHL3, SNX6, DLGAP2, DPYSL5, TRPM3, TRMU, RABEP1, LASP1, HEPACAM, KDELR1, SLC67A1, BANF1, TBC1D4, ADPRHL1, DIP2B, HHATL, ARL6IP5, ACP1, MSTO1, HIP1R, DLG1, IPCEF1, RAB5A, ACSF3, ACADVL, ALCAM, DBT, POMGNT2, STARD5, MTRR, FAH, DOCK9, RIMOC1, SLC17A6, DGKB, NME2, CLYBL, PRKCB, G6PC3, SLC39A11, NARS2, SYNRG, RASA3, SLC14A1, AGTPBP1, COX7A1, UQCC6, TRAP1, MPI, FDX2, ATE1, PITRM1, MTARC1, S100A13, RAB27B, EIF2AK4, C1orf52, CCRL2, LIAS, CNTN2, LSP1, ATIC, CISD2, IFIT1, FAM171A1, INPP4A, PPP2R5C, HINT1, NAXE, RAE1, PEX6, ZC2HC1A, ECI1, COQ9, ISOC1, TRIM25, MRPL9, TOM1L2, SIRPA, ELAPOR1, PRKCI, SLC5A6, THNSL2, CD200, DHTKD1, TBC1D1, C15orf40, WDR47, EPM2A, DIABLO, STAMBPL1, NIBAN2, BBS9, ABCA5, SLC25A40, NAGK, DAGLB, APPL1, GOT2, PANK4, SIRT5, ARMC10, PARL, FBLN7, KIAA1549, ASAH1, PBXIP1, MAP2K2, ESYT1, PYCR3, LNPK, RBP1, CRYL1, CAMLG, WDR6, SCPEP1, NGEF, DNAJB1, ABHD10, VPS37C, B3GLCT, CPNE4, PTPA, SLC33A1, CLIP2, GDPGP1, PHYKPL, ALDH5A1, TSFM, PACSIN2, PFKM, AAK1, ABCB8, VWA5A, CROCC, CNOT4, NUAK1, TMED5, HAGH, FASTKD4, IFIT3, IDH3A, ACBD7, LYPLAL1, NME1, PGP, GGCT, SCRG1, MRPL1, RPAP1, MYOF, APLNR, RPE, CAT, PTGR1, GPSM1, FAHD2B, BTN2A1, GALC, TIPRL, NADK2, TESC, PANX1, VPS36, WARS2, RMDN3, ANXA11, DGLUCY, SYN3, AP2A2, IDNK, DHODH, CAST, GPX4, FASTKD5, ULK3, HMGCL, RAB3B, GMPR, AAMDC, BPHL, TMEM65, SLC25A32, CHMP4A, BNIP1, CARS1, STX8, PDXK, AKR7A3, TBCD, CPM, CDC42BPA, FNBP1, PTGR3, GPNMB, NCAN, SLC7A8, ENTPD3, STX2, TCP11L1, RMDN1, GANAB, GLRX5, BCAT1, HAAO, MTARC2, PCBD1, FN3KRP, VPS13C, GPT, LGMN, SUGP2, CTNND1, ANKRD27, NANS, AIG1, HDHD3, STAT6, SLC1A4, TRPV2, SYNJ1, CD38, TTC19, ALAD, LYRM4, PLCXD3, COQ10A, NUDT14, DCPS, MLC1, HIBCH, SIRT3, PLEKHA1, C2orf76, BET1L, AACS, DUSP23, NOPCHAP1, MISO1, GSTP1, PLEKHB1, NACC1, HNMT, EHD4, GPRIN3, KHDRBS2, MFSD11, NAV1, MVD, PPIL3, FAM120B, IGFBP7, ADAM10, PRKCA, C2orf69, YARS2, GRWD1, FGGY, MTPAP, CHCHD6, VAC14, ELP3, HECTD4, LMAN1, MCUR1, CHL1, AK4, MTHFR, TANGO2, LDAH, TRIM21, AKAP8, WIPF3, GLUD1, VAMP1, TBCE, XPNPEP3, KHK, MGARP, IMPA1, CYP4X1, PSPH, DNPH1, FAM185A, PI16, AGA, DEPTOR, MAPK8IP3, ALG2, NUDT19, CCDC8, UAP1L1, FSD1, HINT3, HEBP1, CYBC1, RLBP1, GNB1L, TGM2, MFF, IBA57, PDCD6IP, COX20, HDDC2, SHMT1, BMPR2, POGLUT1, CZIB, NT5C3B, NECAB2, PEF1, ICA1L, GIMAP4, NUDCD1, PFKP, PIP4K2A, CCDC91, DGKQ, PPIG, SURF1, GOPC, PADI2, SERPINB9, TERF2IP, OPA1, CARM1, ABCG2, AKR1A1, FECH, UBXN2B, APIP, HADH, ACOX1, PPID, PALD1, GMPR2, SULT1A1, SLC25A10, NUDT18, MTERF4, SPARCL1, GBA2, NUP210, ARPC1B, MFSD6, PPAT, ECI2, PNP, ADSS2, PEPD, ACOT11, VIPAS39, EPG5, HEMK2, PRUNE1, PTGES2, HID1, THBS4, SERAC1, NDUFAF1, DCPH1, SORD, FARSB, ATL3, ALDH6A1, DHRS7B, TMCC2, RAB4B, IFIT5, ADIRF, PUSL1, RAB23, NMNAT3, LEMD2, SERGEF, ANO6, GPD1L, DPAGT1, AP3D1, PALM2AKAP2, CRK, HABP4, TSPAN14, PREP, SHISA7, THTPA, QRSL1, PTGR2, BHMT, EML1, GSTZ1, SCCPDH, PDXDC1, MOCS1, SCRN1, NAAA, CPT2, RNF213, COQ3, PRKG1, MMAB, TMA16, COA6, GLG1, ALDH7A1, EFHD2, CTSB, PDE4C, NIF3L1, ORC4, CUL9, AP1B1, TTC39B, TGFB1I1, RSU1, STX16, C2orf72, COA7, SAA2-SAA4, MIMS2, D2HGDH, HSD17B12, TWF2, TRMT61B, EPHX1, SCRN3, MKRN1, RIPOR1, MMAA, MICAL3, DIAPH1, MCCC1, RCHY1, MIF, EEFSEC, GNB4, PCK2, KIF5C, FAS, EPB41, RTF2, LIME1, CD109, MTSS2, GSTO1, DHX36, LRRFIP1, DNAJC13, PGM2L1, SLC27A1, QPRT, TPMT, DNAJA4, PAICS, QNG1, SLC30A9, AK5, RRM2B, CCP110, MACROD2, ALDH18A1, COQ7, GLRX, SYNM, TSPAN4, ARNT2, PANK2, ISOC2, NEU3, RASA2, SV2C, PBLD, POR, CD82, RIPK2, MAP6, AMPD3, SH3PXD2B, NKAIN3, TXNL4A, GSTM1, CCDC88A, GAA, PREX1, HACL1, ENPEP, SUGT1, MGST1, GPC5, KCNJ10, WARS1, ABCC1, MRE11, WWOX, PLCG1, CWC22, LCLAT1, BAIAP3, PXK, HSD17B4, CWC27, ITPA, TBC1D15, HYPK, BBOX1, ABCC4, GNG8, L3HYPDH, SLC25A26, MAP2K5, AKAP12, ERICH5, AMACR, CYSTM1, DIP2A, CBR3, SLC2A11, DIS3L2, PACSIN3, FBXO6, GFAP, TAPT1, ENPP4, GCDH, NAXD, PSEN1, LXN, DCAKD, MTFP1, ATP1B3, H6PD, CDC37L1, DPP3, DCAF6

Column: CNS-31-e70294-s002.xlsx-S11-Supplementary_Table_S11_Druggability_Assessment_of_Target_Proteins
Genes (15): SERPINA3, RSPO3, GM2A, GGH, FCGR2A, TGFBI, MATN3, EHBP1, ARSA, MICB, GPNMB, IDO1, GLO1, NANS, NUDT2
